Source: Rummagene, which extracts columns of genes from supplementary tables. Genes are given as human symbols even where the study used another organism, and not in the table's order.

Genes (5): RPS13, RPS15, RPS16, RPS17, RPS18
Column: mmc1.docx-0-Sample_number_1

Paper: PMC11635703
